Gene lists read by software from the paper's tables and supplementary files (Rummagene). Names were converted to human gene symbols, whatever the organism studied; row order is not kept.

Genes (137): ABCA1, ACER3, ACSL1, ACSL4, ADAM9, AGFG1, ALPL, ANKRD22, ANXA3, ARG1, ASPH, ATP11B, ATP6V1C1, ATP9A, BCAT1, BCL2A1, BMX, BPI, C3AR1, CA4, CARD6, CD163, CD177, CEACAM1, CEACAM8, CLEC4D, CLEC4E, CR1, CRISP3, CSGALNACT2, CST7, CYP1B1, CYSTM1, DAAM2, DACH1, DHRS9, DPY19L3, DSC2, DYSF, ENTPD7, ERLIN1, ETS2, FAM20A, FCAR, FCER1G, FCGR1A, FGD4, FKBP5, FLT3, FLVCR2, GADD45A, GAS7, GPR84, GRB10, GYG1, HGF, HK3, HP, HPGD, IDI1, IFI27, IL18R1, IL18RAP, IL1R1, IL1R2, IL1RAP, IL33R, IRAK3, ITGAM, KCNE1, KCNMA1, KIF1B, KLHL2, LILRA5, LIPN, LRG1, LTF, MAOA, MAP2K6, MAPK14, MCTP2, MEF2A, MERTK, MGAM, MKNK1, MMP8, MMP9, MS4A4A, NAIP, NLRC4, NSUN7, OLAH, OLFM4, ORM1, PDK4, PFKFB2, PFKFB3, PGD, PHTF1, PLSCR1, PPP1R3D, PSTPIP2, PYGL, RALGAPA2, RETN, RNASE2, RNASE3, RNF144B, S100A12, SAMSN1, SERPINB1, SIPA1L2, SLC2A3, SLC37A3, SMPDL3A, SOCS3, SORT1, SRPK1, ST6GALNAC3, SULT1B1, TBC1D8, TCN1, TDRD9, TLR5, TMED8, TMT1B, TPST1, UGCG, UPP1, VNN1, VSIG4, WDFY3, WSB1, ZDHHC19, ZDHHC20, ZNF438, ZNF608
Column: Table3.xlsx-Sheet1-Gene

Genes (150): ABCD2, ALDH1A1, ARL4C, ATP8B2, BCL11B, BCL2, BIRC3, BTLA, BTN3A1, BTN3A2, BTN3A3, CAMK4, CASS4, CBLB, CCL5, CCND2, CCR3, CCR4, CCR7, CD2, CD226, CD247, CD27, CD28, CD3D, CD3E, CD3G, CD4, CD40LG, CD5, CD52, CD6, CD74, CD79A, CD96, CHI3L1, CLEC2D, CTSW, CX3CR1, CXCL5, DDX24, DOCK10, DPP4, DTHD1, ENKUR, EOMES, ESYT1, ETS1, FAM117B, FCER1A, FCRL3, FGFBP2, FGL2, GBP4, GCNT4, GCSAM, GIMAP4, GIMAP7, GNLY, GPR15, GPR171, GPR174, GPR18, GPR183, GRAMD1C, GZMA, GZMB, GZMH, GZMK, HLA-DMB, HLA-DPA1, HLA-DRA, HSPA8, ICOS, IKZF3, IL7R, ITGA4, ITGB7, ITK, ITM2A, KCNA3, KLF12, KLRB1, KLRC3, KLRC4, KLRD1, KLRF1, KLRG1, KRR1, LAX1, LCK, LDHB, LEF1, LRRN3, MAML2, MS4A1, MYBL1, NELL2, NFATC2, NR1D2, OAS2, P2RY10, PARP15, PRF1, PRKACB, PRKCH, PRKCQ, PTGDR, PYHIN1, RAB27B, RASGRP1, RCAN3, RNF125, RORA, RPS19, RPS28, RPS29, RPS5, RPS6KA5, RSL1D1, SAMD3, SGK1, SH2D1A, SH2D1B, SKAP1, SLAMF1, SLAMF6, SLC38A1, SLFN12L, SLFN5, SPN, SRSF7, STAT4, TAGAP, TC2N, TESPA1, TGFBR3, THEMIS, TRAF5, TRANK1, TRAT1, TTC39C, TUBB1, TXK, USP28, VSIG1, WDR75, ZFP36L2, ZNF146, ZNF600
Column: Table4.xlsx-Sheet1-Gene

Genes (14): C3AR1, CCL5, CD177, CLEC4E, FCAR, FGL2, IL33R, ITGAM, LTF, MAPK14, MMP9, S100A12, SGK1, SOCS3
Column: Table5.xlsx-Sheet1-ACLF-NETRGs

Paper: PMC11893565
